Paper: PMC5587343
Gene lists read by software from the paper's tables and supplementary files (Rummagene). Names were converted to human gene symbols, whatever the organism studied; row order is not kept.

Column: pgen.1006979.s008.docx-0-Unnamed_0
Caption: Fig 2D and **S1 Table**  Methylation slope ranking of the candidate genes.The methylation slope ranking of the 10 candidate genes, out of the total 365,146 probes, according to their position along the gene. High-ranking means high positive methylation slope, low ranking means negative methylation slope.(DOCX)  Click here for additional data file
Genes (10): ECHDC3, TSPYL5, CTSF, CTHRC1, ZNF667, ACOT4, COX7A1, MNS1, PON3, CAT
